Source: Rummagene, which extracts columns of genes from supplementary tables. Genes are given as human symbols even where the study used another organism, and not in the table's order.

Genes (65): ATP1A2, ACTB, ACTC1, AIP, AKAP9, ATM, AR, CYP1B1, ACSM3, BRAF, ARL6, ACSL4, APOC3, ALG1, GOLGA5, ABCB7, ABCA4, ACTG1, CD151, ABL1, AGL, ABCD3, CDH23, A4GALT, ABCB1, ABCC9, DNAAF3, CD36, ALDH7A1, CD244, ALS2, CCR5, ADAMTS2, APC, CHD7, DIAPH3, HLA-C, BANK1, BCOR, ADRB2, GH1, F5, ABCC8, CAPN3, A2M, ASIP, CDH3, AKT1, BSCL2, COL2A1, ACE, C5, ADA, AIPL1, ABCA12, BRCA2, ADH1C, CETP, ACVR1B, ACTA1, ARFGEF2, BCS1L, BMPR1B, AMT, ATXN1
Column: 1471-2105-13-156-S4.xlsx-OMIM_Diseases-Genes
Caption: Additional file 4Table S1  Click here for file

Genes (68): AICDA, AK1, ACTC1, ARX, AKT2, APOE, C2, ATP2A1, CAV3, BSCL2, COL17A1, ADD1, CASP10, FOXC1, SLC4A11, ARHGEF9, APOL1, ATXN10, DIRAS3, ADGRV1, EDA, HERC2, TRPV4, BBS1, IL23R, CEP290, B4GALT7, ABO, AGTR2, BEST1, NR0B1, G6PC1, BCL10, CDK4, APTX, ACAA1, CCT5, ATM, ATG16L1, ASPM, CASP8, CTLA4, BMP4, APC, MANF, ABL2, ATP13A2, ALOX5, CSTA, MMP19, BRCA2, RFLNB, FGB, BRIP1, APP, ATP1A3, PRRT2, ALG12, ACE, CR1, CACNA1A, HRAS, ALG10, AIPL1, NDUFAF6, ADRB3, GHR, C4A
Column: 1471-2105-13-156-S4.xlsx-OMIM_Diseases-Unnamed_2
Caption: Additional file 4Table S1  Click here for file

Genes (71): DUOX2, PEX1, AGRP, ACTN2, APOL2, CDKN2A, BARD1, DRD2, ESR1, BRCA1, FGFR1, ATP2B2, DBH, EDAR, CDH1, CD82, CACNA1F, MYO7A, ATCAY, CAPN10, GHSR, FGG, CLDN1, VSX2, CD4, AXIN2, CD247, FANCB, FLVCR1, COL1A1, ALG2, ACSL6, CASK, DNMT3B, CHRNA3, GAA, MINPP1, CHST6, GNAI2, ACHE, BFSP1, COL6A1, ALAS2, FOXP3, ADAM10, BBS10, HYDIN, AKT2, CRB1, SPG11, BRCA2, CDKL5, BCL2, AGT, ARX, KITLG, COL7A1, BIN1, EDNRA, FCGR2B, C3, AMMECR1, ATXN2, CALCA, CYP7B1, CFTR, COX15, CHMP2B, IL10, C2, ANK2
Column: 1471-2105-13-156-S4.xlsx-OMIM_Diseases-Unnamed_3
Caption: Additional file 4Table S1  Click here for file

Genes (68): GLIS3, CDKAL1, F7, CYP4F22, COL8A2, PCDH15, CACNA1C, HOXA2, ERBB2, COX10, AKR1C2, EDARADD, GBE1, AP1S2, DLD, CRX, CSRP3, COL1A2, BRCA2, CDKN2A, CD3D, ATP6V1B1, FANCA, BAX, COL6A2, C4A, CAV3, ALG3, PARK7, C3, EDN1, LHX4, GNAS, MC1R, ATXN7, NCOA4, CALCR, ATM, TUBB3, HNF1A, FUS, CRYBA4, MLLT10, ATP6AP2, CHRNA5, EYA1, CA4, GBF1, CDK5RAP2, PEX10, CCT5, HSPD1, AQP1, BBS12, BCL3, BFSP2, DSP, GNRH1, CHEK2, CR1, IL6, ACTA2, AQP2, CCR5, AGTR1, AMN, APOL4, DRD5
Column: 1471-2105-13-156-S4.xlsx-OMIM_Diseases-Unnamed_4
Caption: Additional file 4Table S1  Click here for file

Genes (67): MYBPC3, GYPA, GJB6, BPGM, DNM2, CFB, PEX13, CD3E, C4B, CFL2, CR2, CARD14, KIF21A, EHBP1, CYP2A6, MLLT11, DRD4, GUCY2D, HCCS, CIITA, CDH1, ATXN1, AQP3, WASHC5, CAV3, COL1A1, NKX2-1, AVP, DSC2, FANCC, ITM2B, SAMD12, OCA2, CDKAL1, CHI3L1, LRPPRC, NDUFA13, FOLR1, USH1G, ITGA6, FLG, FGFR2, GCLC, KRAS, BBS2, GNRHR, GYS1, CCDC50, TOR1A, DNAH11, COL3A1, BCL6, DCN, BMPR2, LDB3, ESR1, ENPP1, ALG6, CERKL, BRAF, DNM1L, BRCA2, AHSG, COL6A3, HMGA2, HRG, NECTIN1
Column: 1471-2105-13-156-S4.xlsx-OMIM_Diseases-Unnamed_5
Caption: Additional file 4Table S1  Click here for file

Genes (66): CACNA1F, MIF, SMAD4, NKX2-5, AVPR2, ITGB4, KISS1R, CD3G, ALG8, DMD, IL1B, IRF6, GCGR, ART4, C5, PEX14, FBXO7, NDUFA2, STARD7, MAPT, GJB2, USH1C, CHRNA7, ATXN10, DNASE1, COL5A1, CNGA1, KCNE1, FYCO1, KRT12, DNAH5, COQ8A, EGR2, KIF5A, FANCD2, BUB1, KIF21A, DSG2, FOXC1, HCN2, ETHE1, BBS4, NECTIN1, AHSG, GYPC, CD151, LDB3, HNF1A, COL1A2, CPS1, ASB10, MYH6, CTNNB1, NKX2-1, SHOX, BCL7A, CCL11, IMPDH1, BRCA2, ELAC2, CNGB3, GCLM, GYS2, SERPINE1, TBR1, CTLA4
Column: 1471-2105-13-156-S4.xlsx-OMIM_Diseases-Unnamed_6
Caption: Additional file 4Table S1  Click here for file

Genes (69): COMT, CST3, DYSF, FCGR2B, SHOX, IRGM, NIPAL4, ALG9, PLAT, IKBKG, COL5A2, ATXN2, C6, PHOX2A, LAMP2, ATP1B1, DLEC1, DSP, DNAI1, NIPA1, CNTN1, FANCE, CAPN10, EPHB2, PALLD, FGF20, KRT14, CDH23, GCSH, RBBP8, ENPP1, CRX, FFAR4, KCNE2, ANG, CDC73, LRP5, PEX16, CFH, BBS5, LCA5, L1CAM, GCK, IL1RN, CTDP1, CACNA1A, KRT3, MC1R, NDUFS3, CACNA1H, PSEN1, NRAS, ICAM1, CHI3L1, CYP11B2, GLI2, FGD4, IRF4, ERBB2, BUB1B, PAX8, MYH7, BRIP1, LEP, CNGB1, NFKBIL1, ARHGEF6, ARHGAP26, CD79B
Column: 1471-2105-13-156-S4.xlsx-OMIM_Diseases-Unnamed_7
Caption: Additional file 4Table S1  Click here for file

Genes (70): PDLIM4, NDUFS4, FCGR3A, CYP3A5, SLC2A1, EMD, CLDN1, FOXC2, SFTPA1, C7, SLC24A2, C1R, CX3CR1, EGFR, MSX1, HIP1, CACNB4, ARX, TRNT1, CASP10, FGF14, DNAI2, PFKM, PEX26, KRT5, CDAN1, PADI4, JUP, DCLRE1C, LGALS2, PLG, HLA-G, HOXD13, NTRK1, MYL2, PAX6, SNCA, KRT85, NMNAT1, CYP4F22, GPD2, DCTN1, CRB1, DAO, GLDC, B4GALT1, CHMP2B, OPCML, SLC5A5, LHCGR, SLC4A11, MCPH1, KCNH2, BBS7, LEPR, FANCF, FIG4, B3GALNT1, ATXN7, SPG7, GUCY2D, RBBP8, NCR3, IRF1, COL6A1, GIGYF2, ARHGEF12, NF1, CCND1, CCR5
Column: 1471-2105-13-156-S4.xlsx-OMIM_Diseases-Unnamed_8
Caption: Additional file 4Table S1  Click here for file

Genes (66): TG, ARNT, SNAI2, EFNA5, PITPNM3, RD3, SLC4A11, SNCB, PLOD1, PLP1, SFTPA2, NDUFS7, LAMA3, CEP290, C8A, SEC23B, ECE1, KCNJ2, FOXP3, CLDN14, FANCI, NFKBIA, USH2A, LHB, MEN1, KRT1, IRF5, NCR3, SLC24A5, KDSR, PEX3, LRP8, HNMT, WDR62, COG1, PROC, CDKAL1, COL6A2, DAOA, FOXN1, HTRA2, CCNP, FKRP, PHKG2, MYL3, DNAAF2, SCARB1, TWNK, RPSA, DCTN1, PTPN22, RBBP8, DHH, SLC34A1, MTHFR, FLVCR1, KLF6, ATP6AP2, ERCC6, CHRNA2, MAPK10, DNMT3B, PCM1, HNF1A, CRX, CHEK2
Column: 1471-2105-13-156-S4.xlsx-OMIM_Diseases-Unnamed_9
Caption: Additional file 4Table S1  Click here for file

Genes (69): RSPH4A, FANCM, CNTNAP2, MYLK2, CEL, GDAP1, TBC1D24, MECP2, KRT10, CSRP3, RDH12, COCH, NOS2, BRIP1, PRKAG2, PROM1, CLRN1, POLD1, CHRNA4, PROS1, NDUFS8, NHERF1, KCNQ1, IL23R, KIF23, IRF1, TACSTD2, RUNX2, LAMB3, LTA, MC3R, HNF1B, BSG, PRKAR1A, SLC45A2, GCGR, ATM, MKKS, LRRK2, TNF, SLC39A13, PKP1, ITGAM, DISC1, IL21R, C8B, FBLN5, PARK7, EGR2, HR, COL6A3, PIK3CA, ITPR1, FKTN, GNB3, ATRX, MUTYH, PNPLA6, MTR, HMGCR, PKP2, COG7, PEX5, LHCGR, TSHB, NAA10, FOXN1, PSEN2, STK11
Column: 1471-2105-13-156-S4.xlsx-OMIM_Diseases-Unnamed_10
Caption: Additional file 4Table S1  Click here for file

Genes (73): RUNX1, ELAVL4, PEX19, MKS1, COL9A3, REEP1, GCH1, TRPM7, GCK, COL11A2, KRAS, RYR2, FBXO33, THBD, LAMC2, TSHR, EYA1, MYCN, MAD1L1, COX15, IFIH1, EN2, SLC29A3, PIK3CA, COG8, HDAC4, KCNC3, MYO6, COQ8A, EYS, COX4I2, HNF4A, TNXB, NSMF, C9, RRAS2, RAX2, C4A, RANBP2, DES, KRT2, RBM28, PDCD1, PYGL, BAP1, NDUFV1, GABRG2, PALB2, IL12B, HOXD10, TGFBI, HSD11B2, CTLA4, SCN4B, VDR, MAPT, TP63, CARTPT, FLVCR2, TP53, IKBKG, RPE65, RSPH9, CASP8, FIG4, TPCN2, TERT, CHRNB2, CFH, BAX, LIPC, ODC1, WHRN
Column: 1471-2105-13-156-S4.xlsx-OMIM_Diseases-Unnamed_11
Caption: Additional file 4Table S1  Click here for file

Genes (69): PRKRA, RIMS1, HLA-DQA1, PDE3A, SCO2, NHEJ1, LMX1B, TGFB3, RPGRIP1, GLO1, NDUFV2, PDHA1, FANCL, PLAG1, TYR, SERPINI1, CPT2, PEX2, GAN, MALT1, TWIST1, PAX1, ENPP1, UBIAD1, FSCN2, NEFH, SLC33A1, HSPB1, DPAGT1, BCL2, VCP, NME8, SLC17A3, PTPN22, CDH1, LAMA2, INS, BBS9, GLIS3, PTEN, IGF2BP2, SEPTIN9, DMD, TGFB1, IL2, SLC22A4, MBD4, HMCN1, PRKAG2, COL2A1, MMP1, CD59, CUBN, SLC4A1, BRWD3, IL13, MFRP, SCN5A, LPL, DRD3, LRP5, CSRP3, CLCN2, CACNA1A, ADGRV1, PROK2, CD151, ALOXE3, PLEKHG4
Column: 1471-2105-13-156-S4.xlsx-OMIM_Diseases-Unnamed_12
Caption: Additional file 4Table S1  Click here for file

Genes (55): SCP2, HSPB8, IRAK3, SPAST, CD8A, CRYAB, BCL3, CD44, THRA, SLC25A19, PCSK9, DSP, SLC19A3, TLR5, DES, RET, SDHA, CHMP4B, XRCC3, MECP2, PRPF3, STAT4, TNNC1, DPM1, TIRAP, HTRA1, HLA-DQB1, IL2RG, CACNB4, NR4A2, TMEM43, MYC, DTNBP1, LARGE1, SPATA7, SLC29A3, OLR1, OTX2, PLEC, POLG, HSD17B10, FTO, RPGR, CLN8, VSX1, PRRT2, FANCG, SLC37A4, MYOC, HNF1A, CHEK2, TMEM67, INSR, EPO, CRYM
Column: 1471-2105-13-156-S4.xlsx-OMIM_Diseases-Unnamed_13
Caption: Additional file 4Table S1  Click here for file

Genes (49): SCN1A, CASK, ABCA7, TRIM32, EYA4, SURF1, HNF1B, HTR2A, TAGAP, CD55, PPP2R2B, OPA1, TNF, IDH3B, STIL, BCR, ZEB1, PDX1, MPDU1, SPG11, IL10RB, CRYAA, PSMA6, GHRL, PAX5, MYO9B, RPGRIP1, CNTNAP2, CP, MUC7, PRPH, IL7R, FOXC2, SGCE, MET, KIF1B, ESR1, RAX, PLTP, STXBP1, SNAP29, DHFR, MACF1, TNNI3, GJB1, DMD, DES, TSHR, TAC3
Column: 1471-2105-13-156-S4.xlsx-OMIM_Diseases-Unnamed_14
Caption: Additional file 4Table S1  Click here for file

Genes (44): COL3A1, FKTN, HMMR, LAMTOR2, TNNT2, TTC8, SEMA4A, FOXP3, IRS1, SHH, GJB3, SETX, SATB2, FANCB, SCN1A, MAP3K8, VNN1, NLGN3, MTHFR, LEP, CR1, DSP, TNPO3, OPTN, CRYAB, DNM2, RFT1, ST14, BRCA2, IMPDH1, PRF1, LITAF, SLC2A1, CSTB, HNF4A, APBB2, RAX2, THBD, CC2D1A, TRIM24, RTN2, NPSR1, TACR3, PRKCG
Column: 1471-2105-13-156-S4.xlsx-OMIM_Diseases-Unnamed_15
Caption: Additional file 4Table S1  Click here for file

Genes (36): ITPR1, MERTK, FANCA, KRAS, TNFSF4, LDB3, GP1BA, IRS2, HNRNPDL, CDH15, APOE, SUMO1, LEPR, LMNA, ERMAP, SOD1, RPGR, WDR36, EYA4, CRYBA1, STS, RTF1, TPM1, COL4A1, DYSF, SIX6, RAD54B, NRG1, NFKBIA, GCGR, SPR, NLGN4X, PHF11, TNF, TRIM33, MPO
Column: 1471-2105-13-156-S4.xlsx-OMIM_Diseases-Unnamed_16
Caption: Additional file 4Table S1  Click here for file

Genes (35): PLA2G7, SNX3, FGF14, KCND3, APP, PINK1, TBX22, FANCC, RAD54L, NRXN1, CBFB, CRYBA4, GCK, ANO5, SLC35A1, TARDBP, EFHC1, FKTN, FUT3, TSHR, LMNA, PIK3CA, FHL1, NQO1, TAF1, FBN1, TLR3, MC3R, NHEJ1, MFN2, MFRP, PRODH, TTN, KCNJ11, TGM1
Column: 1471-2105-13-156-S4.xlsx-OMIM_Diseases-Unnamed_17
Caption: Additional file 4Table S1  Click here for file

Genes (32): GLIS3, CTNNB1, NR2E3, TRPM7, CEBPA, PPP2R1B, RTN4R, RIPOR2, FANCD2, FMR1, TLR4, SLC35C1, MYH11, CRYBB1, MYBPC3, LDB3, PTEN, PALB2, MC4R, BLMH, PRKN, PTGDR, MPZ, SOX2, CRBN, TP63, THAP1, FLNC, TCL1A, LMNA, LIPC, HOXB13
Column: 1471-2105-13-156-S4.xlsx-OMIM_Diseases-Unnamed_18
Caption: Additional file 4Table S1  Click here for file

Genes (28): STRA6, GPD2, HSPB1, FANCE, TCL1B, PDYN, HFE, MAPK8IP1, PTPRC, PHB1, GNE, NRL, DOLK, SHANK3, DCC, SNCA, GCNT2, VAPB, MYH7, CRYBB2, PTGER2, CTNND2, LMNA, NR0B2, RASSF1, MTMR2, UBB, CHIC2
Column: 1471-2105-13-156-S4.xlsx-OMIM_Diseases-Unnamed_19
Caption: Additional file 4Table S1  Click here for file

Genes (23): MYBPC3, HFE, ISCU, REST, MPO, NTRK2, PNPT1, NDRG1, GYPA, HSPB8, FXN, CUL4B, DLC1, PIK3CA, SLC67A1, PDE6A, FANCF, NEUROD1, CRYBB3, SNCAIP, RAC2, PLN, SCGB3A2
Column: 1471-2105-13-156-S4.xlsx-OMIM_Diseases-Unnamed_20
Caption: Additional file 4Table S1  Click here for file

Genes (22): PCSK1, HNF1A, KCNMB1, GYPB, RAG1, MYF6, NOS3, ITGA7, MYH6, FANCI, NEFL, EP300, TBX21, TRA, TBP, AFG3L2, PSEN1, TWNK, PDE6B, CRYGC, B4GALNT1, PPM1D
Column: 1471-2105-13-156-S4.xlsx-OMIM_Diseases-Unnamed_21
Caption: Additional file 4Table S1  Click here for file

Genes (25): PABPN1, ZMYM2, UCHL1, GYPC, ABHD12, PSEN2, IFIH1, PAXIP1, HNF1B, DIP2B, CRYGD, NOS2, FGFR3, KLF6, RAD51, PMP22, FANCM, MYH7, RAG2, ITPR1, LDB3, IL2RA, TNF, POMC, MFN2
Column: 1471-2105-13-156-S4.xlsx-OMIM_Diseases-Unnamed_22
Caption: Additional file 4Table S1  Click here for file

Genes (28): MYL2, PPARG, DDHD1, MPZ, P2RX2, PLEKHG4, KEL, DLG3, MTAP, CRYGS, TBC1D24, SCN5A, MAD1L1, RAD54L, KCNA1, ITPR3, PLEC, IRF5, PLAU, PRPS1, SCGB1A1, SP110, FLCN, NOS3, PRCD, HNF4A, G6PD, INS
Column: 1471-2105-13-156-S4.xlsx-OMIM_Diseases-Unnamed_23
Caption: Additional file 4Table S1  Click here for file

Genes (21): NPR3, STAT5B, VMA21, MYL3, MSMB, PAX4, GREM1, PSEN1, PROM1, TWNK, HMGA2, NGF, KCNC3, KLF1, RB1CC1, SGCD, POMT1, PPARGC1B, OAS1, DOCK8, GATA1
Column: 1471-2105-13-156-S4.xlsx-OMIM_Diseases-Unnamed_24
Caption: Additional file 4Table S1  Click here for file

Genes (21): MCC, SBF2, BCAM, MSR1, GCLC, PSEN2, HK1, MRE11, STAT4, TNFRSF13B, SDC3, SELENON, MYLK2, NR3C2, FGD1, GSDME, PRPF31, TAGAP, PPARG, SLC67A1, DEK
Column: 1471-2105-13-156-S4.xlsx-OMIM_Diseases-Unnamed_25
Caption: Additional file 4Table S1  Click here for file

Genes (27): CTDP1, SGCA, ETV6, MXI1, SIM1, FA2H, POU4F3, WASF3, SH3TC2, TP53, ICAM4, ABHD12, RETN, CACNB4, PRPF8, CD40, AFF2, PMP22, TCAP, MLH1, GLRX5, SORL1, PTPN22, PNMT, MATR3, MYO6, TLR5
Column: 1471-2105-13-156-S4.xlsx-OMIM_Diseases-Unnamed_26
Caption: Additional file 4Table S1  Click here for file

Genes (20): PLN, YARS1, GPI, TMPO, MLH3, TSG101, RGS5, FTSJ1, SGCB, PTGIS, SLC6A14, CSAD, FASLG, POLG, SUMO4, CD40LG, FLT3, PLEKHG4, SLC2A2, VPS13D
Column: 1471-2105-13-156-S4.xlsx-OMIM_Diseases-Unnamed_27
Caption: Additional file 4Table S1  Click here for file

Genes (22): GDI1, PTEN, UNG, KDSR, MSH2, PRKAG2, MTM1, POLG, ZNF592, ATL1, SLC2A4, RETN, RHCE, XRCC3, TREX1, UCP1, SGCD, RGR, EPM2A, PRX, TNNC1, GPX1
Column: 1471-2105-13-156-S4.xlsx-OMIM_Diseases-Unnamed_28
Caption: Additional file 4Table S1  Click here for file

Genes (17): MSH6, SLC30A8, RHO, TNNI3, GNAS, GATA1, PSEN1, RNASEL, LMX1A, MTMR14, RHD, SGCG, PPP2R2B, ALDH18A1, UCP2, SCP2, GSR
Column: 1471-2105-13-156-S4.xlsx-OMIM_Diseases-Unnamed_29
Caption: Additional file 4Table S1  Click here for file

Genes (19): IFIH1, SELE, SLC12A6, TNNT2, GSS, ROM1, GRIA3, UCP3, TCF7L2, PSEN2, GMPS, PRKCG, EYA1, TPP1, SYN2, TCAP, ZFHX3, MYF6, NRAS
Column: 1471-2105-13-156-S4.xlsx-OMIM_Diseases-Unnamed_30
Caption: Additional file 4Table S1  Click here for file

Genes (17): FTL, SEMA7A, MYH2, ATP2B3, GRIK2, TBC1D24, ZFYVE26, UCP3, HBA1, INS, SNAP29, TRIM32, PDGFRL, SACS, HOXD4, TPM1, RP1
Column: 1471-2105-13-156-S4.xlsx-OMIM_Diseases-Unnamed_31
Caption: Additional file 4Table S1  Click here for file

Genes (13): PIK3CA, RP2, MYOT, KIF1C, IKZF1, MYH7, GALK1, HBA2, GIPC3, WFS1, TTN, ZFYVE27, SCN5A
Column: 1471-2105-13-156-S4.xlsx-OMIM_Diseases-Unnamed_32
Caption: Additional file 4Table S1  Click here for file

Genes (15): TAGAP, SLC14A1, HBB, NEB, IGF2BP2, ITPR1, SGCD, IRF1, VCL, GCNT2, HSD17B10, SPTBN2, TTN, SPTLC1, PLA2G2A
Column: 1471-2105-13-156-S4.xlsx-OMIM_Diseases-Unnamed_33
Caption: Additional file 4Table S1  Click here for file

Genes (12): HUWE1, INSR, TDP1, HK1, GJA3, OFD1, JAK2, PMS1, PGAM2, SLC2A1, DEPDC5, SYNE1
Column: 1471-2105-13-156-S4.xlsx-OMIM_Diseases-Unnamed_34
Caption: Additional file 4Table S1  Click here for file

Genes (13): PMS2, PNPLA2, TBP, SLC4A1, WNK1, TCAP, IFNG, GJA8, KCND3, IGBP1, GABRA1, KIT, PDX1
Column: 1471-2105-13-156-S4.xlsx-OMIM_Diseases-Unnamed_35
Caption: Additional file 4Table S1  Click here for file

Genes (12): IRS1, HSF4, GABRB3, XG, IGF1, FAM161A, KRAS, SMAD7, PUS1, TMPO, IRF1, TDP1
Column: 1471-2105-13-156-S4.xlsx-OMIM_Diseases-Unnamed_36
Caption: Additional file 4Table S1  Click here for file

Genes (10): GABRG2, TGFBR2, PDYN, LIM2, IL1RAPL1, MTRR, TNNC1, IRS2, TTBK2, RYR1
Column: 1471-2105-13-156-S4.xlsx-OMIM_Diseases-Unnamed_37
Caption: Additional file 4Table S1  Click here for file

Genes (10): MAF, KCNK9, LMO1, SLC11A2, KCNJ11, TNNI3, CLCC1, TNNT1, TLR2, PNPT1
Column: 1471-2105-13-156-S4.xlsx-OMIM_Diseases-Unnamed_38
Caption: Additional file 4Table S1  Click here for file

Genes (10): SNRNP200, TPM2, HGF, LMO2, NT5C3A, LIPC, AFG3L2, KIRREL3, TLR4, TNNT2
Column: 1471-2105-13-156-S4.xlsx-OMIM_Diseases-Unnamed_39
Caption: Additional file 4Table S1  Click here for file

Genes (10): PALB2, MIP, TPM1, MAGT1, TPM3, JRK, LPP, TP53, ITPR1, MAPK8IP1
Column: 1471-2105-13-156-S4.xlsx-OMIM_Diseases-Unnamed_40
Caption: Additional file 4Table S1  Click here for file

Genes (11): MYOT, PFKL, MBD5, LYL1, ADCY1, IGF2BP2, TTN, OPA3, MBL2, KCNMA1, PLEKHG4
Column: 1471-2105-13-156-S4.xlsx-OMIM_Diseases-Unnamed_41
Caption: Additional file 4Table S1  Click here for file

Genes (11): NEUROD1, RP9, IL2RA, TTN, FANCL, KCNQ2, MRTFA, MCPH1, TWNK, PAX6, VCL
Column: 1471-2105-13-156-S4.xlsx-OMIM_Diseases-Unnamed_42
Caption: Additional file 4Table S1  Click here for file

Genes (7): IL6, MLF1, RPE65, PUS1, VCP, KCNQ3, ABHD12
Column: 1471-2105-13-156-S4.xlsx-OMIM_Diseases-Unnamed_43
Caption: Additional file 4Table S1  Click here for file

Genes (9): KMT2A, RHAG, RPGR, INSR, WASF3, MECP2, KCTD7, PITX3, TIA1
Column: 1471-2105-13-156-S4.xlsx-OMIM_Diseases-Unnamed_44
Caption: Additional file 4Table S1  Click here for file

Genes (6): RPL11, MYB, PDX1, VPS13D, LGI1, SIX6
Column: 1471-2105-13-156-S4.xlsx-OMIM_Diseases-Unnamed_45
Caption: Additional file 4Table S1  Click here for file

Genes (8): SLC16A12, OAS1, SAG, ZNF592, IRS1, SLC9A6, RPL35A, ME2
Column: 1471-2105-13-156-S4.xlsx-OMIM_Diseases-Unnamed_46
Caption: Additional file 4Table S1  Click here for file

Genes (7): IRS2, SEMA4A, PAX4, RPL5, NHLRC1, SORD, NF1
Column: 1471-2105-13-156-S4.xlsx-OMIM_Diseases-Unnamed_47
Caption: Additional file 4Table S1  Click here for file

Genes (6): TPP1, SPATA7, RPS17, NOTCH1, ITPR3, OPRM1
Column: 1471-2105-13-156-S4.xlsx-OMIM_Diseases-Unnamed_48
Caption: Additional file 4Table S1  Click here for file

Genes (8): PLAGL1, RPS19, ATP2B3, TOPORS, LRTOMT, NPM1, KCNJ11, PCDH19
Column: 1471-2105-13-156-S4.xlsx-OMIM_Diseases-Unnamed_49
Caption: Additional file 4Table S1  Click here for file

Genes (6): KLF11, NQO1, POLG, TULP1, PTF1A, RPS24
Column: 1471-2105-13-156-S4.xlsx-OMIM_Diseases-Unnamed_50
Caption: Additional file 4Table S1  Click here for file

Genes (8): RPS7, RETN, NSD1, PRICKLE1, USH2A, SETX, LIPC, DCDC2
Column: 1471-2105-13-156-S4.xlsx-OMIM_Diseases-Unnamed_51
Caption: Additional file 4Table S1  Click here for file

Genes (8): MAPK8IP1, GIPC3, ST3GAL3, SLC1A3, SLC19A2, SCN1A, NUMA1, SLC2A2
Column: 1471-2105-13-156-S4.xlsx-OMIM_Diseases-Unnamed_52
Caption: Additional file 4Table S1  Click here for file

Genes (8): NUP214, MBL2, SLC2A4, METTL13, SLC2A1, SCN1B, MRTO4, RNF170
Column: 1471-2105-13-156-S4.xlsx-OMIM_Diseases-Unnamed_53
Caption: Additional file 4Table S1  Click here for file

Genes (7): NUP98, NSUN2, VAMP1, SLC30A8, PRPS1, NEUROD1, ST3GAL5
Column: 1471-2105-13-156-S4.xlsx-OMIM_Diseases-Unnamed_54
Caption: Additional file 4Table S1  Click here for file

Genes (6): SPTB, TUSC3, SPTBN2, PBX1, SUMO4, SLC25A22
Column: 1471-2105-13-156-S4.xlsx-OMIM_Diseases-Unnamed_55
Caption: Additional file 4Table S1  Click here for file

Genes (5): SRPX2, PDGFRB, SYNE1, TCF7L2, SMPX
Column: 1471-2105-13-156-S4.xlsx-OMIM_Diseases-Unnamed_56
Caption: Additional file 4Table S1  Click here for file

Genes (6): AIFM1, TBP, PML, WFS1, STRADA, TERT
Column: 1471-2105-13-156-S4.xlsx-OMIM_Diseases-Unnamed_57
Caption: Additional file 4Table S1  Click here for file

Genes (7): OAS1, TF, PTPN11, TDP1, ZFP57, IQSEC2, SYN1
Column: 1471-2105-13-156-S4.xlsx-OMIM_Diseases-Unnamed_58
Caption: Additional file 4Table S1  Click here for file

Genes (5): TTBK2, RAP1GDS1, DIAPH1, TMPRSS6, PAX4
Column: 1471-2105-13-156-S4.xlsx-OMIM_Diseases-Unnamed_59
Caption: Additional file 4Table S1  Click here for file

Genes (75): MC1R, TP63, ASPM, VDR, MITF, ADIPOQ, KRAS, FANCD2, COL2A1, SOD1, PPARG, CFTR, CRYAA, CFH, COL7A1, CACNA1A, GJB2, DMD, SHOX, GJB1, PMP22, AGER, APC, MYBPC3, TNF, SPAST, RET, USH2A, BBS1, BCL2, RHO, PRNP, APOE, RPE65, SCN1A, IL1B, ACE, AR, TP53, IRF6, SURF1, LMNA, PKP2, FMR1, HLA-DQB1, MYOC, COMT, HLA-DRB1, TNXB, GNRHR, PEX1, TGFBI, CCR5, FLG, ATM, CDKN2A, NOD2, HBB, GAA, DNAH5, KCNH2, MMP9, BRCA1, F5, HLA-C, TOR1A, SLC6A4, MLH1, MYH7, SNCA, G6PD, FLT3, EGFR, ADRB2, TSHR
Column: 1471-2105-13-156-S4.xlsx-PubMed_Queried_Diseases-Genes
Caption: Additional file 4Table S1  Click here for file

Genes (69): HLA-DRB1, PEX12, IRF5, CRYGD, DNAH11, TP53, CHST6, ALK, BRCA2, SGCE, ATL1, MPZ, GHR, ABCB1, LEP, DSG2, ETV6, MYO7A, G6PD, TCF7L2, TNF, CDH1, CEP290, NR4A2, FGFR1, HLA-DQA1, MECP2, ATP1A2, KCNQ2, PLN, GJB2, F2, MYH7, TPO, TARDBP, NOS3, DRD2, KLK3, APP, CETP, RUNX1, CYP1B1, MTHFR, MUTYH, BRAF, APOBEC3G, LRRK2, IL13, TGFB1, HR, ADIPOQ, MCPH1, MT-ATP6, TGFBR2, ARMS2, SMAD4, ATXN3, KCNQ1, LMNA, ESR1, KRT5, BBS2, COL3A1, PYGM, RPGR, OCA2, AGT, EDA, SOX2
Column: 1471-2105-13-156-S4.xlsx-PubMed_Queried_Diseases-Unnamed_2
Caption: Additional file 4Table S1  Click here for file

Genes (74): NBN, MTHFR, MC1R, MCL1, PPARG, CRYAB, IFNL3, KRT14, SPINK5, PTPN11, NKX2-1, CDKL5, MYH7, SMN1, ATR, MKKS, IL4, MT-ND5, PEX26, TP53, OPTN, CTNNB1, USH2A, FANCD2, ADIPOQ, AR, ANOS1, HLA-DQA1, OTX2, PMM2, SPG11, COL5A1, TCF7L2, CCN2, HLA-DRB1, BCL6, ERBB2, GJB1, HLA-B, NOS3, HTRA1, DSC2, APOE, DYSF, RELN, LGI1, NRG1, CFTR, PRKN, TNF, MYBPC3, TNNT2, HBB, SLC45A2, IKBKG, SCN5A, IL23R, BRIP1, KRAS, PTPN22, CDH23, ATXN1, TP63, MAPT, GCH1, SLC26A4, COL1A1, TG, AIPL1, AGL, DNAI1, SLC4A11, VPS13B, PMP22
Column: 1471-2105-13-156-S4.xlsx-PubMed_Queried_Diseases-Unnamed_3
Caption: Additional file 4Table S1  Click here for file

Genes (77): GJB6, ABCA12, NR0B1, ABCA1, COL1A1, CD36, PEX16, COL17A1, APP, PRPF31, AGTR1, SLC5A5, DMD, HLA-DRB1, MT-ND3, KCNE1, MFN2, KCNJ11, ATP7A, FANCC, THAP1, IL1B, TACSTD2, HLA-DQB1, LRP5, GH1, PTEN, FCGR2A, SMN2, MECP2, TRIM32, ATXN3, DMPK, CACNA1A, PLP1, PTGS2, TNNI3, APC, ASIP, LAMP2, IL23R, ADAMTS13, PCDH15, ESR1, MSX1, TLR4, VEGFA, DTNBP1, NOTCH3, TP53, HTRA1, CRP, PSEN1, ABCA4, TNF, TNFRSF11B, NLGN4X, GABRG2, HAMP, DSP, CRB1, GJA8, GSTM1, PINK1, NKX2-1, ATM, RPGRIP1L, CDKN2A, SCN1A, TGM2, CTLA4, VSX2, ACE, EDAR, TGFB1, FTO, LOXL1
Column: 1471-2105-13-156-S4.xlsx-PubMed_Queried_Diseases-Unnamed_4
Caption: Additional file 4Table S1  Click here for file

Genes (80): MC4R, OPA1, TGFB1, SERPINI1, FOXC1, HTT, TYRP1, APOE, IL1RN, TNNT2, PEX6, PTPN22, TP53, BDNF, IL1B, VPS13B, TGFB3, MEN1, IL12B, LGALS3, BACE1, PAX8, INS, TGFBR2, SERPINE1, USH1C, PAX6, GDAP1, HOXA1, TGM1, PRNP, MITF, RDH12, SOD1, JAK2, KCNJ11, ATG16L1, AR, LPL, ABCA4, NOS2, IGF1, BRCA1, PRKN, WFS1, PARK7, FUS, EGFR, RYR1, CACNA1A, TNF, MFRP, MSH2, HLA-DQB1, SLC6A4, MTHFR, JUP, KCNQ2, HFE, SPART, PORCN, CTLA4, KCNE2, CXCR4, G6PC1, PLEC, IL6, CC2D2A, ARX, GSTT1, SRD5A2, ATXN2, LRP5, ERBB2, TPM1, TNFRSF11B, BRAF, CAPN3, AIRE, BBS4
Column: 1471-2105-13-156-S4.xlsx-PubMed_Queried_Diseases-Unnamed_5
Caption: Additional file 4Table S1  Click here for file

Genes (79): APOA1, ABHD5, LUM, PTPN11, NOS3, NRAS, GHRL, BBS10, NEFL, MYO7A, KCNJ2, HLA-DRB1, PAX3, ZEB2, GJA3, HNF1A, SCN1A, HTR2A, IL10, POLG, GSTP1, KMT2A, F5, PEX13, HLA-DQB1, TYR, VEGFA, TP53, EGFR, MYC, SLC25A12, COL8A2, HMGB1, CLRN1, TH, PTPN22, CHEK2, PKP1, FTO, IFNG, APOE, ITGB4, CEP290, MTHFR, HBA1, NDUFS4, PRNP, CXCL12, PRKAG2, AKT1, MECP2, PTGS2, ABCD1, MYO9B, IL6, SLC22A4, FKRP, MAPT, NIPA1, PADI4, PTEN, PSEN2, ATXN7, DUOX2, CFB, FANCA, RYR2, MT-ND4, ACE, GUCY2D, PROS1, RUNX2, BRCA2, TGFA, S100B, ADAM33, ADRB1, KISS1R, B4GALT7
Column: 1471-2105-13-156-S4.xlsx-PubMed_Queried_Diseases-Unnamed_6
Caption: Additional file 4Table S1  Click here for file

Genes (77): UBIAD1, TP53, CRYBB2, IL6, TNF, CD14, CRP, TNFSF11, BACH1, PITX2, HLA-DRB1, SLC30A8, MTHFR, HLA-DQB1, NLGN3, ACE, EPM2A, HLA-DQA1, DNAAF1, GATA1, CDK5RAP2, CXCL10, FXN, GSTT1, KRAS, RAX, MMP2, IL10, DISC1, PEX10, ALDH3A2, IL24, PML, PTEN, EMD, FOXE1, ESR2, CYP11B2, LCA5, SCN2A, BSCL2, G6PD, NPPB, EGR2, CYP1A1, ARL6, CFH, NDUFS7, ACKR1, TMEM43, VEGFA, NOS1AP, SNCA, CCR2, VDR, SLC22A5, PROC, ADRB3, TBP, PDCD1, FERMT1, IRF4, HHEX, AR, JAK2, APOE, USH1G, C3, DRD2, RP2, GNRH1, PSEN1, KRT6A, FLNA, HGF, SPINK1, POLG
Column: 1471-2105-13-156-S4.xlsx-PubMed_Queried_Diseases-Unnamed_7
Caption: Additional file 4Table S1  Click here for file

Genes (79): TNNC1, STAT4, CXCL8, KISS1, MUC1, TNF, CCR2, TSHR, NAT2, SLC37A4, ESR1, MEN1, PMEL, HLA-B, BRAF, WDR36, NFKB1, ABCB1, USH2A, ERG, ADGRV1, HERC2, RSPH9, TGFBR1, PNPLA2, CRYGC, CAPN3, BDNF, PABPN1, RPGRIP1, HLA-A, EDA2R, XRCC1, ABL1, BBS12, TP63, ZEB1, F5, ARX, EVC2, ANK2, FANCG, NBN, ADRB2, APOB, TNNI3, TGFB1, FMR1, CNTNAP2, CACNA1F, TPM1, VEGFA, HFE, VDR, GRN, HNF4A, CPAP, SLC5A5, ITGB3, MT-ND1, ETHE1, IL4R, REEP1, RP1, FGFR3, EGFR, VAPB, IL10, LRPPRC, CDKL5, DRD3, INS, BEST1, PEX14, CHD7, MTMR2, MMP3, LAMB3, UCHL1
Column: 1471-2105-13-156-S4.xlsx-PubMed_Queried_Diseases-Unnamed_8
Caption: Additional file 4Table S1  Click here for file

Genes (80): CAV3, CTLA4, PALB2, PRX, PTGS2, NHEJ1, SCN2A, RYR2, MLANA, AK7, ELN, L1CAM, PCSK9, FMR1, OXTR, NECTIN1, IL10, MBL2, MTM1, HHEX, FGB, AIP, CRX, ABCB1, IL6, PKP2, VDR, ARMS2, IL23A, BACE1, CTNNB1, PRKCG, PGR, SLC24A4, STRA6, ACE, GJB6, COL1A1, GBA1, SLC30A8, WFS1, HLA-A, SORL1, GJA1, SLC26A4, CD4, PEX2, BRCA2, CRP, POLG, PROK2, POMT2, KRT12, ALMS1, PTH, NPM1, ERCC2, CDKL5, GLDC, IMPDH1, MT-ND6, PPARG, PDZD7, MYH9, GSTP1, IL2, MMP1, VEGFA, ALOX12B, ALS2, MYL3, PANK2, MTHFR, SLC6A4, TNF, LEPR, GSTM1, CR1, CRYBA1, PRPH2
Column: 1471-2105-13-156-S4.xlsx-PubMed_Queried_Diseases-Unnamed_9
Caption: Additional file 4Table S1  Click here for file

Genes (86): C2, OPA1, CHEK2, ATXN1, TGIF1, HLA-B, IL17A, EDN1, DNAI1, TG, GSTM1, DYRK1A, GSTP1, GBE1, HTR1B, CDKN2A, FBN1, CDKAL1, HLA-DRB1, MMP9, IMPDH1, CTLA4, FANCM, SLC4A1, ADRB2, LAMA3, LMNA, ACE, GSTT1, ATP1A3, LDLR, HLA-DQB1, MMP2, PROKR2, PCDH15, PRPH2, PQBP1, TFE3, ESR1, NUB1, SNTA1, BBS7, STS, TYMS, FCGR2A, TARDBP, CCDC39, GABRB3, MYH9, SLC6A3, GRN, ARX, KIF5A, ITGB3, GJB2, DAOA, TP53, ADIPOQ, BCR, TTR, HIF1A, IL1A, LEP, TDP1, ERCC1, IL21, FKRP, BHMT, FKTN, COL1A2, IGFBP3, DLX3, TNNC1, CYP2B6, MTHFR, VEGFA, PEX3, SLC30A8, DES, TNF, S100A12, LGI1, MYL2, F13A1, TPM1, CYP4V2
Column: 1471-2105-13-156-S4.xlsx-PubMed_Queried_Diseases-Unnamed_10
Caption: Additional file 4Table S1  Click here for file

Genes (85): CDKAL1, HMOX1, SOX10, DRD4, CYP2D6, DSP, SPG7, CYP17A1, IFT122, ABCG2, TPP1, DCTN2, KLF2, IL6, SLC26A4, WDR62, MTHFR, RPE65, F2, PCYT1A, TYR, VEGFA, ACTC1, STAT4, KCNJ11, IL10, PGR, CACNA1A, KRT10, ATXN2, SH2B3, BDNF, POMT1, HHEX, HLA-A, DLG5, RANBP2, NYX, IGF1R, VSX1, HACD1, GNE, CCND1, CYP19A1, THRB, ANG, ATXN10, ACE, HBA2, HPRT1, MERTK, COMT, ABCB1, DRD2, IL1RN, SHH, FH, KCNQ1, FMR1, MSH6, APOE, TNF, WHRN, LIPC, TNNC1, TTC8, PLA2G6, SERPINE1, LRP1, PRPH2, ICAM1, RETN, FOXC1, HSPB1, HLA-DQB1, CXCL8, CRYBB1, PNPLA6, TACR3, RPGR, SLC2A4, EVC, GSTM1, ADD1, DCN
Column: 1471-2105-13-156-S4.xlsx-PubMed_Queried_Diseases-Unnamed_11
Caption: Additional file 4Table S1  Click here for file

Genes (80): APOE, MAGEA1, GPR143, DCTN1, CTLA4, COX10, DRD5, FOXE3, CYP19A1, MIP, LAMC2, MTHFR, LTC4S, AKT1, HLA-B, APOA5, DRD2, IL18, SCN4A, TYMS, CHRM1, CDH23, GALNT3, PAX8, BSCL2, IGF1, SERPINE1, DNM2, ACE, RS1, NRXN1, BRIP1, MYBPC3, PDP2, ALS2, MUTYH, PEMT, MED12, IL10, CALCA, HIF1A, EDA2R, COL5A2, HLA-DRB1, SOS1, GNB3, NOS3, JAK2, RPGR, TPMT, FANCI, FCGR3A, PRSS1, MLH1, CYP2D6, PEX5, PSEN1, PCM1, EYS, POMT2, PCNT, DCN, AMPD1, NOD2, GABRA1, AGTR1, APTX, CHEK1, OTX2, DHODH, ADRB1, HJV, ST14, PRKAG2, PTGS2, F2, A2M, MUC16, IL6, TNF
Column: 1471-2105-13-156-S4.xlsx-PubMed_Queried_Diseases-Unnamed_12
Caption: Additional file 4Table S1  Click here for file

Genes (80): DNAAF2, KIT, VEGFA, BHMT2, INSL3, SNCAIP, VCP, CHST14, FCGR2B, HSPA4, LAMP2, NR2E3, ATP5PF, IL1B, TGFBR1, CYP19A1, DKK1, MMP2, ADAM10, HIF1A, EPO, DIO2, PPARG, CEP290, SH3TC2, CDH3, PON1, HLA-A, NOTCH3, FANCF, PITX3, LRAT, FGB, TP53, GUCY2D, CACNA1A, TTN, PPP2R2B, BCL2, IL4, PHKA2, LMNA, IL2RA, COL1A1, GJB2, MAOA, HSPD1, WFS1, PLN, ADRB1, OTOF, CCL5, IDS, CD209, GHRHR, CRP, LAMA2, NOTCH1, GSTT1, GJB3, GSTM1, SERPINC1, NFKB1, NPPB, SLC25A19, CDKN2A, RUNX3, ESR2, FOXP2, APOE, H2AX, ALOXE3, SUMO4, FTO, SLC6A3, HTR2C, IL6, MMP3, IL17A, BRCA1
Column: 1471-2105-13-156-S4.xlsx-PubMed_Queried_Diseases-Unnamed_13
Caption: Additional file 4Table S1  Click here for file

Genes (76): RP2, ACTC1, LEP, PTPN22, FANCE, HTR2A, ATRX, NFKB1, DSP, ELOVL4, CEBPA, MAPT, BMPR2, NIPAL4, RFX3, TNNI3K, FLG, CHD7, CAV3, G6PC3, GSTT1, PCDH15, POMT2, CDH1, GSTM1, RUNX1, CAPN10, COL6A1, GJA1, FCGR3A, OTOF, PSEN2, PTPN11, HLA-B, MERTK, TPCN2, APOE, MLH1, FCGR3B, HLA-A, CRP, ITPR1, MTHFR, POLG, EGFR, KCNJ11, TIMM8A, CDSN, CETP, SUMO1, POU1F1, F5, NPPB, ERBB2, TNFRSF1B, STXBP1, PAX6, NR4A2, F8, PRAME, PRPH2, TGFB1, UCP2, GHSR, RHO, RET, LMNA, CYP7B1, TIMP1, BRCA1, CYSLTR1, NOD1, KRT3, TNF, GSTP1, CASR
Column: 1471-2105-13-156-S4.xlsx-PubMed_Queried_Diseases-Unnamed_14
Caption: Additional file 4Table S1  Click here for file

Genes (80): NPPB, TACO1, RIN2, FCGR3A, BRCA1, LHB, CAV3, DNAI2, TLR4, CCND1, GSTT1, MMP12, IL6, TERT, APOE, ZFYVE26, WNT10A, VEGFA, IGF1, BDNF, TLR9, HSF4, GCK, MMP1, PLN, GIGYF2, FANCC, DUSP12, PCDH15, SPATA7, RGS4, CCL2, TAGAP, NHLRC1, C1GALT1, CCDC28B, DMD, MIA, GJB6, SLC2A1, PABPN1, VWF, CBS, RUNX2, BEST1, RAD51, PON1, ADSL, RAB7A, GSTM1, PTPN22, IGFALS, TSHB, SCN5A, CDKN2A, WT1, RPE65, GDAP1, ETV6, CHKA, TSC2, ACTN3, ATN1, CHD7, NFKB1, GSTP1, HTR1A, CDKAL1, HCCS, UTRN, MTHFR, PINK1, MAPK3, HMCN1, MBTPS2, HLA-DRB1, CDKN1B, AKT1, FKBP1B, IL1B
Column: 1471-2105-13-156-S4.xlsx-PubMed_Queried_Diseases-Unnamed_15
Caption: Additional file 4Table S1  Click here for file

Paper: PMC3472228 (part 1 of 3)
